Paper: PMC6051145
Source: Rummagene, which extracts columns of genes from supplementary tables. Genes are given as human symbols even where the study used another organism, and not in the table's order.

Column: CAM4-7-3373-s002.xls-Sheet1-Unnamed_2
Caption: cells, we also listed those proteins which were involved in cell differentiation in Table **S2**  Click here for additional data file
Genes (12): SFN, SERPINB3, FN1, DSCAM, MYO7A, FLG, LAMA3, ANXA1, FLNA, CTNNB1, SPRR1B, KRT17

Column: CAM4-7-3373-s001.xls-Sheet1-Unnamed_2
Caption: cell cycles. Therefore, the proteins involved in the cell cycle are listed in Table **S1**  Click here for additional data file
Genes (25): RIF1, THBS1, NUP205, TUBGCP3, STARD9, TUBG1, TUBGCP2, ANKLE1, CCNB3, TRIP13, KRT18, POLA1, YWHAG, YWHAE, CHD3, RABGAP1, FBXO43, CTNNB1, SFN, PAK4, FLNA, TUBB1, HSP90AA1, ANXA1, HSPA2
